Source: Rummagene, which extracts columns of genes from supplementary tables. Genes are given as human symbols even where the study used another organism, and not in the table's order.

Genes (26): ADRB1, ARHGEF7, BRCA1, CCDC85A, CCNL1, CDH1, CELF4, CYP1A1, DLGAP2, ESR1, GAB2, GNA12, IGF1, MCHR2, OBSCN, PCDHGB1, PEX14, RAD51B, RECQL4, SLC39A14, SLC6A3, TCF7L2, TERT, XRCC3, ZFPM2, ZNF483
Column: v1.xml-Table_2-Unnamed_0; v1.xml-Table_3-Unnamed_0; v1.xml-Table_4-Unnamed_0

Genes (5): CCDC85A, CYP1A1, IGF1, RECQL4, ZFPM2
Column: v1.xml-Table_5-Unnamed_0

Paper: PMC6710160
